Paper: PMC11200141
Gene lists read by software from the paper's tables and supplementary files (Rummagene). Names were converted to human gene symbols, whatever the organism studied; row order is not kept.

Column: Table_2.xlsx-up-down-reg_C_HK_SP_KO04080-KO_Name
Genes (92): ADM, ADRA1B, ADRA2A, ADRA2B, ADRA2C, ADRB1, AGTR1, APLNR, BDKRB2, CALCA, CALCRL, CCKAR, CGA, CHRM2, CHRM5, CHRNA2, CHRNA3, CHRNA6, CHRNA9, CHRNB3, CHRNB4, CYSLTR1, DRD1, DRD2, DRD4, DRD5, EDN1, EDN2, EDN3, EDNRA, EDNRB, GABRD, GABRQ, GALR1, GALR2, GCG, GHR, GIPR, GLRA3, GRIA1, GRIA2, GRIA3, GRIA4, GRID1, GRID2, GRIK2, GRIK4, GRIK5, GRIN1, GRIN2A, GRIN2B, GRIN2C, GRIN2D, GRIN3B, GRM1, GRM4, GRM5, GZMA, HRH2, HTR2A, HTR4, HTR7, LHB, LTB4R, MTNR1B, NMBR, NMUR1, NPFF, NPFFR2, NPY2R, NTSR1, OPRD1, OPRL1, OPRM1, P2RX2, P2RX5, P2RY1, P2RY13, P2RY14, P2RY4, PENK, POMC, PTGER1, PTGER2, PTGER3, PTGER4, PTGIR, SST, TBXA2R, TRHR, VIPR1, VIPR2
